Paper: PMC8945544
Gene lists read by software from the paper's tables and supplementary files (Rummagene). Names were converted to human gene symbols, whatever the organism studied; row order is not kept.

Column: biomedicines-10-00618.nxml--Gene_Protein
Genes (8): CCL2 CCL5 CXCL10 CXCL8 IL1B IL6 RPL15 TNF
